Paper: PMC4673451
Gene lists read by software from the paper's tables and supplementary files (Rummagene). Names were converted to human gene symbols, whatever the organism studied; row order is not kept.

Column: srep18012.nxml--Gene_name
Caption: SNVs detected by method C were also included in those identified by method B (**Table 2**)  Characteristics of the SNVs present in all the samples from sporadic Alzheimer disease patients but not in the non-demented controlsHSPG2ZNF643ZYG11AHORMAD1CTSSARNTCACNA1SOBSCNOR1C1CYP26B1LONRF2CHST10TBC1D8GLB1ARHGAP31C4orf26FRAS1C4orf45NUP43LPATRIM56GIMAP5EPPK1RP11-195F19.10OR1J1C10orf71TET1LIPAOR51F1OR52R1OR51F2OR51S1OR51G1OR10A6PARVALDHATSPAN18OR8H2OR9G4SLCO2B1ATMCEP164ACACBKIAA0226LFNDC3ASYNE2LIPCSH2D7SRRM2ZNF597KIAA1468ZNF57C19orf50ZNF737UBA2SPTLC3C20orf107C21orf63BCL2L13C22orf42ATXN3LUSP51SLC7A3UPRTCHMCPXCR1NRKCOL4A6RBMXL3DOCK11SLC25A5CXorf56CCDC160UBE2NLSLITRK2DNASE1L1
Genes (75): TSPAN18, LIPC, SPMIP2, OBSCN, LPA, SLC25A5, EPPK1, SH2D7, LIPA, OR52R1, ACACB, UPRT, ZNF57, CYP26B1, OR1J1, UBE2NL, ARNT, ZNF597, FNDC3A, USP51, RUBCNL, OR51F1, FAM209B, GIMAP5, BCL2L13, TBC1D8, COL4A6, SRRM2, ZNF737, PARVA, CTSS, OR1C1, OR9G4, DOCK11, LONRF2, ZYG11A, OR8H2, CCDC160, CHM, OR51F2, ZFP69B, ODAPH, NUP43, CPXCR1, SLC7A3, CACNA1S, STEEP1, TRIM56, GLB1, LDHA, HORMAD1, UBA2, ARHGAP31, FRAS1, SYNE2, RBMXL3, SLITRK2, ATXN3L, DNASE1L1, C22orf42, HSPG2, OR10A6, CEP164, OR51G1, CHST10, TET1, C10orf71, KXD1, ATM, EVA1C, NRK, SPTLC3, OR51S1, RELCH, SLCO2B1
